Source: Rummagene, which extracts columns of genes from supplementary tables. Genes are given as human symbols even where the study used another organism, and not in the table's order.

Genes (6): C2 C3 C4A C5 C6 C7
Column: sensors-14-00129.nxml--Condition
Caption: edge of the clock generator function, and the other one by its falling edge. **Table 1**  Clock generator truth table, f(x)C1C2C3C4C5C6C7C8

Paper: PMC3926550
